Paper: PMC8415282
Gene lists read by software from the paper's tables and supplementary files (Rummagene). Names were converted to human gene symbols, whatever the organism studied; row order is not kept.

Column: peerj-09-12072-s003.tsv--node1
Caption: into the STRING database for PPI network construction. As shown in Fig. 5C and **Table S3**  133 common targets of osteosarcoma and daidzein  Click here for additional data file
Genes (77): TEK, CASP3, HRAS, FKBP1A, GPI, DHFR, GSK3B, RARA, MMP3, HSD17B1, SERPINA1, MMP9, MAP2K1, HSD11B1, RAC1, MAPK10, DAPK1, AR, PNP, PPARG, PDE4D, THRA, MMP16, RHOA, PLAU, CRABP2, EIF4E, F10, ABL1, KIF11, CDK6, PTPN11, KAT2B, CASP1, ALB, F7, TGFBR1, SRC, CTSK, XIAP, SYK, ERBB4, CCNA2, IMPDH2, NR3C2, HSPA8, NR1H4, HDAC8, MAPKAPK2, APAF1, HSP90AA1, MAPK8, MAPK14, JAK2, KDR, VDR, CDK7, ESR1, CDK2, NR1H3, ELANE, MMP13, CHEK1, SHMT1, F2, RXRA, TGFB2, PGR, NR3C1, ESR2, BTK, AKT1, PDE4B, RNASE3, SOD2, CDC42, MME

Column: peerj-09-12072-s003.tsv--node2
Caption: into the STRING database for PPI network construction. As shown in Fig. 5C and **Table S3**  133 common targets of osteosarcoma and daidzein  Click here for additional data file
Genes (83): RAB11A, ESR1, HSD11B1, HRAS, SERPINA1, DPP4, ERBB4, TTR, MAPK8, SDS, CASP3, MAPK14, MMP3, PPARG, DCK, GCK, AKR1B1, SHMT1, RHOA, GSR, TGFBR1, RNASE3, SULT1E1, AR, KIT, AURKA, F2, FABP4, SOD2, NR1H2, RXRA, CDK6, ATIC, RARA, PGR, CDK7, KIF11, MMP2, CDC42, PLAU, PTPN11, PPARD, FKBP1A, EIF4E, XIAP, GC, MET, ADAM17, KDR, CDK2, APAF1, NOS2, MAPK10, TGFB2, EGFR, RAC1, NR1I2, SRC, CCNA2, MMP13, IL2, SYK, TNK2, MAPKAPK2, HSP90AA1, ESR2, MAP2K1, MMP9, TEK, INSR, FGFR1, F10, NR3C1, PIM1, MMP8, NR3C2, ABL1, GSK3B, JAK2, THRA, KAT2B, BIRC7, ALB
